Paper: PMC10806268 (part 120 of 167)
Source: Rummagene, which extracts columns of genes from supplementary tables. Genes are given as human symbols even where the study used another organism, and not in the table's order.

Column: mmc5.xlsx-h_all_v2022_1_Hs_symbols-Unnamed_505
Genes (361): AARS2, ACBD7, ACP6, ADAM17, ADAMTS12, ADAMTS20, ADCYAP1, ADGRV1, AGBL4, ALK, ALKAL2, ALOX5AP, ANG, ANGPTL3, ANKRD7, AP3D1, APOL1, APP, AQP1, AQP11, AR, ARHGAP6, ARID1A, ARID4B, ARSB, ASB2, ASPH, ASPSCR1, ATAD1, ATF1, ATP1A4, ATP5F1D, ATP6V1D, ATP6V1G1, AURKA, AUTS2, AXIN1, B4GALT1, BANK1, BCL2L12, BCR, BMPR1B, C5AR1, CACNG4, CACNG5, CALM3, CALML5, CALR, CAMK2N2, CAMTA1, CAV1, CCDC57, CD47, CDC42, CDC42BPA, CDK20, CELA2A, CEP43, CEP70, CERS2, CLOCK, CLSTN2, CNOT12, CNTNAP1, COL1A2, COL5A2, CPAMD8, CPNE5, CRLS1, CXCR2, CYP7B1, DACT1, DCC, DCTN2, DENND2A, DHX29, DHX37, DKK2, DNAI1, DTNBP1, EFHC2, EGFL7, EHF, EID1, ENY2, ERLEC1, EXOSC5, F8A2, FFAR4, FOXP3, FPR2, FRMD8, FZD3, G3BP2, GAL3ST4, GALT, GATA2, GATA3, GBA1, GCK, GDF15, GDPD2, GFPT2, GJB1, GLCE, GLUD2, GNB2, GNB3, GOT1, GPR20, GPRC5A, GRIN1, GRPR, GSPT2, GSTO1, H2BC7, H3C3, HAP1, HCRT, HERC1, HERC5, HGS, HIF1A, HMGN3, HMX1, HOXB3, HOXD12, HPGDS, HSP90AA1, HSPG2, ICOS, IGF2R, IHH, IL17A, IL17D, IQGAP1, ITGAV, JUN, KCNA5, KCNG4, KCNJ11, KCNJ3, KCNK10, KCNQ5, KCNT1, KIAA0319, KIAA1549, KIF15, KIF16B, KLHL42, KRT17, KRT7, LAT, LDLRAD4, LHX1, LIG3, LMNA, LOXL3, LRIT3, LRP2, LRP4, MAD2L1, MAD2L1BP, MAGEL2, MAP2, MAP3K10, MAP3K5, MBD3, MCM9, MDK, MEIS2, MFN2, MFSD1, MGAT2, MIF, MMS19, MOS, MOV10, MRNIP, MSH6, MTARC2, MTDH, MTOR, MUL1, NCF1, NCK1, NCKAP1L, NCOR1, NDEL1, NDNF, NDUFS3, NEB, NEDD9, NEIL1, NF2, NFATC2, NFE2L2, NFU1, NIP7, NLRP9, NME8, NOL3, NOMO3, NOTCH1, NPHP4, NPTN, NSG1, NT5M, NUAK1, NUMB, ODAM, OGG1, ONECUT1, OR10A6, OR11A1, OR12D1, OR1D5, OR4A15, OR51E2, OR5D16, OR8H3, OSM, P4HB, PAF1, PBK, PCDHB1, PCDHB5, PCK2, PDE3A, PDGFRA, PEX11G, PGAM4, PGAP1, PGBD2, PHOX2B, PIK3CG, PITPNM2, PKD2, PLAT, PLCB2, PLEKHN1, POLR2G, POP5, POR, PPEF2, PPM1A, PPP1R9A, PRDX5, PRELID1, PRKAR1B, PRMT1, PRNP, PRODH, PSEN1, PSMB7, PTBP3, PTH, PTK2, PTPN11, RAB13, RAB24, RAC3, RAP1A, RGS7, RIN2, RNF130, RNF14, RNF149, RNF186, ROCK1, ROCK2, ROR1, RORC, RPL26L1, RPL6, RPS6, RRM2, RTEL1, RTN4, RUNX2, RYK, SAA1, SAP30L, SCN1B, SCO1, SCYL1, SEMA5A, SESN1, SFRP1, SH3RF1, SIRT6, SIX1, SLA, SLC10A2, SLC12A5, SLC25A2, SLC30A7, SLC4A8, SMAD6, SMARCC2, SMO, SNCB, SREBF1, ST14, ST3GAL3, STAU1, STRN, STS, STX18, SULT1C3, TACR3, TAF10, TBC1D17, TBC1D26, TBX2, TEKT2, THBS1, THRB, TLR7, TMEM14A, TMOD3, TNKS, TOMM7, TOP1, TP53, TPT1, TRAF2, TRAPPC12, TRIB3, TRIM68, TRPM4, TRPV1, TSG101, TSPOAP1, TTLL6, TTN, UBA2, UBE2S, UPF1, USP47, USP50, UTRN, VCAM1, VPS28, WDPCP, WEE1, WIPI2, WNT3, WNT3A, WNT6, WT1, XBP1, ZAP70, ZBTB16, ZBTB7B, ZC3H12A, ZCCHC13, ZFYVE19, ZNF658, ZNF81, ZSWIM6

Column: mmc5.xlsx-h_all_v2022_1_Hs_symbols-Unnamed_506
Genes (364): ABCC11, ABCC8, ABL1, ACP5, ACTA2, ACVR1B, ADA2, ADAMTS10, ADGRB3, ADGRE2, AKAP6, AKIRIN2, ALOX12B, ANKRD45, ANXA7, AQP2, AREG, ARF1, ARHGDIA, ARHGEF16, ARID1B, ASAP3, ASPA, ATP5F1A, ATXN2, ATXN7L3, AUP1, AXIN2, B9D2, BAAT, BACE2, BCAR1, BCCIP, BCR, BICRA, BIN2, BRD4, CACNG4, CANX, CARMIL3, CARNS1, CASP14, CASP3, CASP8, CAV3, CBL, CCDC88B, CCL19, CCL2, CCNA1, CCND3, CD19, CDH1, CDK11A, CDKL5, CDYL, CFAP61, CHMP3, CHMP6, CHMP7, CLTB, CNOT7, CNOT8, COL4A1, CPN2, CRTAM, CWH43, DENND6B, DHX40, DIABLO, DIMT1, DLL1, DNAJA1, DRG1, DUSP22, EGFL8, EIPR1, ENDOV, EPHA2, ERRFI1, EXOSC3, EXOSC4, F8A3, FAM20A, FBXO40, FCHSD2, FGF21, FHIP1B, FOXP1, FPGS, FPR1, FRAS1, FRK, FZR1, GAS1, GAS6, GATA2, GATA3, GDA, GFI1, GGT5, GJA8, GJC2, GLUL, GMEB2, GNG3, GNL3, GNL3L, GOT2, GPAM, GPER1, GPR88, GPS1, GRIK2, GRIN2A, GRTP1, GSK3A, H3-4, H3C6, HAND1, HAP1, HAUS7, HCRTR1, HMX2, HOOK1, HOXB4, HOXD13, HROB, HSP90AB1, HSP90B1, HYAL1, IFIT5, IL10, IL18, IL1A, IL2, IL23A, IMMP2L, INTU, INVS, IRGM, ISL1, ITPR1, JUNB, KCNB2, KCNJ12, KCNJ4, KCNK15, KCNK9, KCNQ1, KDM4A, KIF14, KIF20B, KIF4A, KLHL20, KLHL24, KMT5C, KRT8, KRTAP5-1, LACRT, LAMP3, LEF1, LIG4, LILRA5, LMO3, LOC102724971, LPCAT1, LRFN2, LRP4, LRP6, LSM10, LTN1, LTV1, MAD1L1, MAFG, MAN2B1, MAP10, MAP3K11, MAP4K3, MAP6, MAPKAPK2, MAPKAPK5, MAVS, MDC1, MDM2, MECP2, MED25, MEIOB, MEMO1, MFAP4, MGA, MGAT5, MLH3, MMADHC, MMP3, MPL, MRE11, MREG, MT3, MTRF1L, MYRF, NAGA, NCAPD2, NCMAP, NDUFA13, NDUFC2, NDUFV1, NF1, NFATC2, NFIB, NFIL3, NGFR, NKX2-8, NLRP10, NPY, NR1H4, NR6A1, NRP1, NSG1, NUDT19, NUP43, OR10H3, OR10W1, OR11A1, OR1E1, OR4P4, OR4X1, OR5L2, OR5T3, P2RX7, PAFAH1B1, PARVB, PCK1, PDGFD, PDPR, PDXK, PEX19, PGAM2, PIH1D1, PKP2, PLA2G1B, PLCG1, PLK1, POU4F2, PPP1R2, PRDM8, PRKAR2A, PRKCG, PRPF19, PRPF31, PRR7, PSEN1, PSENEN, PSMB7, PTK2, PTPN1, PTPN11, PTPN3, RABGEF1, RAP1GAP, RAP2A, RBPJ, REST, RHOBTB3, RHOD, RIPPLY3, RND1, RNF175, RNF213, ROBO4, ROR2, RORA, RPH3AL, RPL7, RPS3, RPS6KB1, SAR1B, SCARB1, SCO2, SERPINB4, SFN, SFRP1, SFRP2, SHANK3, SLAMF1, SLC11A1, SLC1A1, SLC24A3, SLC29A2, SLC38A2, SLC39A5, SLIT1, SMAD1, SMARCD1, SMG8, SMOC1, SNCA, SNX1, SNX5, SQSTM1, ST6GAL1, ST8SIA1, STAR, STIM2, SULT1C3, SUPT5H, SYT8, TAF7, TAL2, TBX10, TCF7L1, TFCP2L1, TH, THRA, THY1, TJP1, TLR8, TMEM145, TMEM214, TMEM50B, TMEM8B, TMIGD3, TNFRSF11B, TNFSF11, TNFSF13, TNFSF18, TP53, TRAF4, TRIP13, TRPM2, TRPV1, TRPV2, TRRAP, TSN, TTLL6, TULP3, TWIST1, UBA5, UBAP1, UBE2K, UGT1A1, UIMC1, ULK1, USP13, USP35, UTP20, UXS1, VAMP3, VEGFA, VPS13D, WDR19, WNT5A, WNT7B, XBP1, XCR1, XPO1, YTHDF2, ZDHHC2, ZDHHC5, ZFP36L1, ZFP91, ZNF706, ZNF750, ZP3

Column: mmc5.xlsx-h_all_v2022_1_Hs_symbols-Unnamed_507
Genes (355): ACTN1, ADGRB1, ADIPOQ, AKR7A2, ALOX15, ANAPC2, APP, AQP2, ARHGAP25, ARHGDIB, ARHGEF26, ARHGEF5, ARID4A, ARRDC2, ASNS, ASS1, ATF3, ATG16L2, ATG5, ATP1B1, ATP5F1E, ATRAID, ATXN7, AVP, AXIN2, B3GAT1, BAG6, BBS7, BDNF, BECN1, BFAR, BID, BLOC1S6, BOD1L2, CACNA2D4, CACNG5, CAPN2, CARTPT, CASP4, CASP9, CCDC88A, CCDC88C, CCL21, CCNB3, CCNL1, CCR2, CEACAM1, CEP19, CHD8, CIITA, CLCA2, CLDN12, CLDN18, CLPP, CNOT7, COL6A6, CRACR2B, CRBN, CST1, CTSV, CYRIB, DAGLA, DDR2, DIRAS2, DKK3, DLL4, DOCK7, DRC4, DTX3L, DUOX2, EEA1, EFEMP2, ENOX1, ENTPD7, EPGN, EPHA6, ESPL1, FBXL2, FBXO40, FEN1, FOXA1, FOXP1, FUS, FXR1, FXR2, FZD1, GALNTL6, GATA4, GBP1, GBX2, GCLC, GCLM, GHSR, GIGYF2, GJB2, GLI1, GNA12, GNG4, GPC1, GPLD1, GPR171, GPR173, GRIN2B, GTPBP4, GUCA1C, H2BC6, H3C11, HASPIN, HBP1, HCN2, HCN3, HCRTR2, HECTD4, HELZ2, HES1, HEYL, HGF, HIP1R, HLA-DRB1, HMGA2, HNRNPAB, HOXB8, HSPA1A, HSPD1, HYAL2, IAPP, IFNGR2, IFT54, IKBKB, IL15RA, IL1B, ILK, INCENP, ITGA2, ITPR2, JUND, KAT2B, KCNG2, KCNJ13, KCNJ5, KHK, KL, KLHL24, KLHL8, KMT2A, KRT9, KRTAP5-3, LACRT, LAPTM5, LEF1, LRPAP1, LTK, MAN2A1, MANBA, MAP3K20, MAP3K7, MAPT, MARK4, MCAT, MDM4, MED11, METTL3, MFAP2, MFAP5, MGST2, MID1, MKKS, MKNK1, MMP8, MMUT, MTA3, NDFIP1, NDOR1, NDUFS3, NDUFS4, NEFM, NEK8, NELL1, NFATC2, NFE2L2, NFKB2, NFKBIA, NFKBID, NKX3-1, NLRP14, NOTCH3, NPHP3, NR4A3, NT5M, NTN1, OPA1, OPN3, OPRK1, OR10G3, OR10H3, OR1E2, OR2Z1, OR4C15, OR5T1, OR6C68, ORMDL3, OSGIN2, P2RX6, P2RY1, PALMD, PAN2, PCM1, PCNA, PDE3A, PDE4B, PDLIM3, PDPK1, PDZD7, PF4, PGGHG, PGM3, PHLDA2, PHOX2A, PIGZ, PINK1, PLA2G1B, PLA2G4A, PLCG2, PLSCR1, POLDIP3, POU3F2, PPARD, PPL, PPM1D, PPP1CB, PPP2R3C, PRELID1, PRKAR2B, PRKCE, PRKCZ, PRPF6, PRRX1, PSEN1, PSEN2, PTGS2, PTH1R, PTK6, PTPRA, PUS7, RAB11B, RAB8A, RAET1G, RAP1A, RAPGEF2, RB1, RBAK, REEP4, REPS2, RFC3, RGCC, RIF1, RNASE4, RNF180, RPL11, RPL13, RPL7A, RPL8, RPS6KA1, RPSA, RPTOR, RPUSD3, RSL24D1, RTN4R, RUNX1, SCART1, SEMA4D, SEMA4G, SENP1, SERPING1, SFMBT1, SFRP2, SGMS1, SGPP2, SGTB, SH3BP5, SLAMF9, SLC12A1, SLC25A37, SLC25A45, SLC6A1, SLC9C2, SLIT3, SMAD2, SMARCD2, SMOC2, SNAP25, SNCG, SNX2, SOCS5, SPAG8, SPDYA, SPNS1, SRSF6, ST3GAL2, STAT3, STK3, STK32C, STOML2, STX17, STX1A, SYCE1, SYNGAP1, SYT4, TAGAP, TARBP2, TBC1D10C, TFPI2, THY1, TLR9, TMCO1, TMEM240, TMSB4X, TMSB4Y, TNRC6C, TP53BP2, TP53TG5, TREM2, TRIB3, TRIM39, TRPC1, TRPM7, TSNAX, TTC21B, TTN, TUT7, TVP23A, TWIST1, USP17L2, USP7, VAV1, VEGFB, VPS11, VPS4A, WASHC5, WNT6, WNT7A, WNT8B, WWC1, XRCC2, XRCC6, YTHDF2, YWHAG, YWHAZ, ZBTB7A, ZBTB7B, ZFPM1, ZMIZ1, ZNF318, ZNF530, ZNF592

Column: mmc5.xlsx-h_all_v2022_1_Hs_symbols-Unnamed_508
Genes (357): ABCD3, ABCG1, ABITRAM, ADGRL4, ADPRM, AGO1, ALOX15B, ALPK3, AMTN, APBB1, APEX2, APOA1, AQP1, AQP4, ARG1, ARMC10, ASAH1, ATG5, ATMIN, ATOH1, ATP1B2, ATP5F1B, ATP6V1D, ATP6V1G2, BAD, BAK1, BANK1, BBC3, BCCIP, BDKRB1, BMF, BMP10, BMPR2, BOD1L2, BRME1, CACHD1, CACNB3, CACNG4, CAD, CALM1, CALM2, CAPN1, CCDC181, CCL1, CCL21, CCNA2, CCR2, CD3D, CDC14B, CDC42, CDC7, CELA2A, CENPS, CFLAR, CFP, CHMP1A, CHMP4C, CHTF8, CIMAP1D, CLDN1, CLDN5, CLSPN, CORO1C, CRIPTO, CSNK1E, CST11, CT45A2, CTNNAL1, CX3CL1, CXCL10, DCAF6, DCDC2, DCLRE1B, DDX55, DEFB114, DLC1, DOK7, EEF2K, EGLN1, EIF2AK4, ELOVL4, ENTPD1, EPO, ESAM, EXOC1, F2, FBXO10, FBXW12, FBXW8, FER1L5, FFAR4, FLVCR1, FMN2, FOXA2, FOXQ1, FTMT, FZD4, FZR1, GABPA, GATA1, GATAD1, GCG, GJB1, GLE1, GLI3, GNAI2, GNG2, GNG5, GPC3, GPLD1, GPM6B, GPR15, GPR21, GPR68, GPX1, GRHL2, GRM1, HAUS4, HAVCR2, HDAC4, HEATR3, HECTD1, HECW2, HIPK2, HLA-DRB1, HLA-F, HNRNPD, HPGDS, HPS6, HSF1, HSPA1B, HTRA2, HTT, IFNA21, IFT52, IFT88, IGSF10, IL12B, IL1RAP, IL2, IL36B, IMPDH2, INO80B, INSIG2, ITGA3, ITIH5, ITPKC, ITPR3, JUP, KCNG2, KCNJ14, KCNJ6, KDM8, KHSRP, KIF3B, KMT2A, KMT5B, KNDC1, KNL1, KNTC1, KRT10, KRTAP5-4, KSR2, LCE3A, LCT, LIF, LPIN2, LSM14A, LTF, LYN, LZTFL1, MALL, MAPK1, MAPK12, MASTL, MBNL1, MBP, MECP2, MELTF, METTL14, MGP, MIF, MMP9, MOGAT2, MOGAT3, MRPL50, MVB12A, MYC, MYO1H, N4BP1, NARS1, NCOA3, NDE1, NDUFS5, NEFH, NEIL2, NFE2L2, NFKBIA, NFRKB, NGFR, NHERF1, NLGN4X, NMB, NONO, NOVA2, NOX1, NRG1, NSD2, NTN4, NTS, NUF2, NUPR1, OPRL1, OR10G2, OR10G3, OR2AE1, OR5D13, OR6C65, OR8K1, OXR1, P2RY6, PABPN1, PBRM1, PCBP3, PCK1, PCSK1, PDE4B, PDE4D, PDSS2, PECAM1, PEX12, PGR, PICALM, PLA2G6, PLCG1, PLEK, PLTP, PPARG, PPBP, PPFIA2, PPIA, PPP1R7, PRAMEF33, PRKACB, PRKAR1A, PRSS2, PSEN2, PSMC2, PTHLH, PTPRE, QTRT2, RAB6A, RAB7B, RAP1B, RBBP4, RBM15B, RC3H2, RGPD1, RIGI, RLN3, RNASEH1, RNASEL, RPL8, RPS6, RRAS, RUVBL1, SCAMP1, SCARF1, SEC16B, SELENOT, SERPINE1, SERPINF2, SGTA, SIAE, SLC12A2, SLC12A5, SLC22A24, SLC25A11, SLC2A4, SLC39A1, SLC4A3, SLC4A7, SLC6A19, SMAD3, SMARCD3, SNX1, SNX5, SORL1, SORT1, SOS1, SPDYA, SPTBN4, SRGAP2C, SRRM1, SS18L2, STAP1, STAU2, STK4, STX19, STX3, SULT1A4, SVBP, SYK, SYT3, SYTL4, TAC1, TACO1, TANC2, TARBP2, TAS2R5, TBC1D14, TBCE, TBX21, TCAF1, TENT5C, TIGAR, TMEM39A, TMEM87A, TNF, TNFSF18, TP53INP1, TP63, TPBG, TRPC3, TRPS1, TSPAN17, TSR1, TUBA8, TXNRD1, UBE2J1, UBE2S, UBN1, UBQLN1, UCHL5, UCN, UCN2, ULK2, UQCC2, URI1, USP17L24, USP36, VEGFA, WAC, WDR1, WNT10B, WNT5A, WNT7A, XRCC3, YIPF4, YTHDF2, YWHAG, YWHAH, YY1, ZDHHC13, ZNF285, ZNF703, ZNF713

Column: mmc5.xlsx-h_all_v2022_1_Hs_symbols-Unnamed_509
Genes (356): AATF, ABI3, ACAD11, ACTA1, ACTL9, ADAM23, AGRN, AIP, AKNA, ANAPC13, ANG, ANO8, ANXA1, AP3B1, APLN, AQP5, ARFIP1, ASAH1, ATF4, ATRX, AVP, B2M, BAAT, BAD, BBC3, BCAM, BIN1, BMP6, C18orf32, C3, C4A, C5AR2, CACNB4, CALM2, CAMK1, CAMK4, CAND1, CASP5, CATSPERG, CCAR2, CCDC8, CCL28, CCL3, CD28, CD46, CD8B, CDC14A, CDC26, CDC27, CDC45, CDH1, CDK14, CDK5R1, CEACAM1, CEP290, CHMP5, CKMT1A, CNGB3, CNOT4, CNPY3, COL18A1, COL4A5, CRIPTO, CST2, DAPK2, DDX49, DGAT2L6, DLGAP5, DNAH17, E2F6, EDEM1, EIF4EBP3, ELOVL6, ENAH, ENTPD2, EREG, F2R, FAM20A, FANCM, FASTKD5, FBXO5, FGF20, FLAD1, FOXA3, FOXD3, FOXD4L4, FRG1, FXYD1, FZD5, FZD6, FZR1, GATA2, GATA6, GDPD2, GHRL, GJB2, GJB3, GLDC, GLUL, GNAQ, GNG7, GPC3, GPR12, GPRIN3, GRIK5, GRM2, H2BC1, H2BC9, H3C8, HAND2, HAUS3, HCFC2, HDAC9, HDHD5, HIF1A, HILPDA, HMGB1, HMGCR, HNRNPU, HOXC8, HSF2, HSPA5, HTR2A, IDO1, IKBKG, IL15, IL15RA, IL2, IL21R, IL3, IL37, INPPL1, IPO5, IRAK1, ITGAX, KAT2A, KCNA1, KCNIP2, KCNJ15, KCNJ8, KCNK6, KIF13A, KIF2A, KMT5B, KRT12, KRTAP13-4, KRTAP5-10, KSR2, KTN1, LAT, LATS1, LCE3B, LDB2, LEF1, LEPROT, LGALS4, LGR6, LIG4, LOXL2, MAIP1, MAPK3, MBP, MCF2, MCMBP, MCTP2, MEAF6, MED10, MEIS2, MIF, MLLT3, MMP12, MNAT1, MPPE1, MSN, MSRA, MTOR, NCAPG2, NDUFS6, NECAB1, NEFL, NF2, NGF, NIN, NKX2-2, NMB, NMBR, NOAZFP, NOP53, NOS2, NOX4, NPAS1, NR1H2, NR3C2, NRAS, NRIP1, OPRM1, OR10G2, OR10H2, OR10H5, OR1G1, OR4A5, OR4F16, OR5D16, OR5M9, OR6C3, PAK1, PCNP, PCSK1, PCYT2, PDE4D, PFKL, PHF10, PICK1, PIN1, PITPNM2, PITPNM3, PLAT, PLCE1, PLCG2, PLP1, PLXNA4, PMAIP1, PNPO, POMC, PON2, PPARG, PPM1F, PPP1CA, PPP1R8, PRAMEF19, PSKH1, PTCH1, PTK7, PTPN11, PURA, PYM1, RAB3D, RABGEF1, RABGGTA, RAD18, RAP2A, RBBP7, RC3H2, RIPK1, RMDN1, RNF112, RNF123, RNF180, ROCK2, RPL26, RPL9, RPS19, RPS8, RPTOR, RRAD, RSPH6A, RUBCNL, RUNX3, S100A1, S100A4, SCUBE1, SDC2, SDCBP, SEMA3E, SEMA5A, SEMA5B, SERP1, SERPINC1, SERPINE2, SEZ6L2, SFMBT1, SFN, SH2D2A, SH3BP1, SH3GL1, SH3RF1, SIN3B, SLC12A3, SLC13A4, SLC25A12, SLC2A4, SLC39A5, SLC4A1, SLC4A8, SLCO1B3, SMAD4, SMARCE1, SMIM22, SMO, SNX2, SNX5, SNX9, SORCS2, SOX18, SPAG16, SPAST, SPHK2, SPTBN1, SRRM2, STBD1, STING1, STK24, STK39, STRN4, STXBP1, STXBP4, SULT1A4, SULT2A1, SUPT6H, SV2A, SYT7, TACR2, TAOK1, TAOK3, TBX2, TCL1A, TCTN3, TEK, THAP9, TIMELESS, TIPE2, TLX3, TMEM119, TMEM203, TNF, TRAPPC1, TRIB2, TRPC4, TRPV2, TWIST1, TYROBP, UBE2J1, UCN, UNC50, UNK, USP11, VASP, VEGFA, VEGFB, VPS25, VPS37C, VPS54, VSIG1, WDR41, WIPI2, WNT11, WNT2, WNT7B, YWHAE, YWHAZ, YY2, ZC3H12A, ZFP36, ZNF207, ZNFX1, ZWILCH

Column: mmc5.xlsx-h_all_v2022_1_Hs_symbols-Unnamed_510
Genes (354): ABCB1, ABCB11, ABI3, ABITRAM, ABL1, ADAM15, AGPAT4, AGRN, ALG11, ALMS1, ALOX15B, ALPI, ANAPC5, ANKRD31, ANXA1, ANXA2, APBB2, APOA2, APP, AQP11, AQP6, ARF4, ARFIP1, ARMC8, ARRB2, ARTN, ASAP2, ASB5, ATCAY, ATP1B2, ATP1B3, ATP5F1B, ATP5F1E, ATP6V0E1, ATP6V1G1, ATP7B, AXL, AZU1, BAX, BBS1, BCL11A, BCL2, BICRA, BLM, BSG, BTD, C1RL, C4B, CA2, CACNA1C, CALM3, CASP3, CATSPERB, CAV1, CCDC22, CCL2, CCL5, CD14, CD3E, CDC42, CDCA8, CDH24, CDK10, CDK16, CEACAM6, CHMP2A, CHST10, CLIP3, CNOT2, CRACR2B, CST3, CXCL12, CYBB, DCHS1, DCSTAMP, DENND2A, DENND2C, DESI1, DIXDC1, DKK2, DNMT3L, EIF3B, EML4, ENTPD6, ESAM, FA2H, FASLG, FBXW7, FGF20, FOXA2, FOXB1, FOXP1, FRYL, FSHB, FUS, FUT8, FZD5, FZD7, GABARAP, GATA3, GBA1, GCC2, GCGR, GDF2, GJB5, GLB1, GLE1, GM2A, GML, GNG10, GOLGA2, GPER1, GPR22, GRHL2, GRIN2A, GRM3, GSTO1, GTF2H5, GTPBP2, H2BC10, H3C12, HDAC8, HDAC9, HERC6, HERPUD1, HKDC1, HMGB1, HMGB2, HNF4A, HOXA13, HSF4, IFI16, IFNAR1, IL18, IL23A, IL2RA, IL36A, IL4, INHA, INPP4A, IRAK4, ITGB3, ITIH1, JMJD8, KAT14, KATNAL1, KCNA2, KCNJ16, KCNRG, KIF11, KIF23, KIF26B, KIFBP, KRABD3, KRT13, KRT18, LAX1, LCE3C, LHX3, LIMK1, LRP2, LRSAM1, LY9, MAP3K1, MAPK4, MAPK8IP1, MARCHF7, MBD2, MDFI, MDK, MED1, MEX3D, MID1IP1, MIEN1, MIOS, MME, MMP2, MN1, MNDA, MOB2, MPIG6B, MRE11, MSX1, MT3, MTAP, MTG2, MYLK2, MYO9A, NARS2, NCOA4, NDEL1, NDUFS8, NEUROD1, NFKB1, NIPAL1, NKX3-1, NLGN2, NME1, NME5, NOTCH1, NOTCH2, NPAS2, NR6A1, NRG1, NSG1, NUPR1, OOEP, OPRK1, OR10H1, OR10H2, OR4A16, OR5M10, OR5W2, OR6C1, OTC, OTOG, P3H2, PAF1, PAIP2, PAK1, PARP11, PARVA, PCP4, PDE7B, PDGFRA, PDXP, PGAM1, PLSCR1, PMP2, PNPLA3, POLR2G, POR, POU1F1, POU4F2, PPEF2, PPIA, PPME1, PPP1CC, PPP1R10, PPP3CA, PRAMEF20, PRICKLE4, PRKDC, PRKN, PRR7, PSG9, PSMA1, PSMA5, PSMC3, PTEN, PTGDR, PTN, PTPRD, PXN, QARS1, RAB40C, RAB8A, RABGGTB, RAD51B, RAP2B, RDH16, RDX, RHCG, RHOA, RHOT1, RIOK3, RIPK1, RNF31, RNF40, RNH1, RPL10, RPL29, RPS6KA6, RYR2, S100A13, S100A6, S100A7, SARNP, SART1, SATB2, SBDS, SEMA3F, SERPINB8, SESN1, SF3B5, SGSM3, SHISA9, SLC12A4, SLC12A6, SLC23A2, SLC24A5, SLC25A1, SLC27A1, SLC35B2, SLC4A1, SLC4A5, SLC5A5, SLC6A20, SLC8A2, SMO, SNCAIP, SNRK, SORL1, SOS1, SPA17, SPDYE1, SPP1, SPTLC2, SRP9, SSBP3, ST8SIA4, STIM2, STPG1, SYT17, TACR1, TAOK1, TBX21, TBX4, TBX5, TBXT, TESK1, TGFA, TMEM126A, TMEM138, TMEM67, TNNC1, TPCN1, TRPC1, TRPC5, TSSK2, UBA52, UBB, UBE2J1, UBE2V2, UBQLN4, UBR5, UCHL5, UCP2, USP11, USP28, USP9X, VARS1, VCL, VEGFC, VIL1, VPS33B, WDR62, WNT5A, WNT5B, WNT8B, WNT9A, XIAP, ZBED3, ZBTB7A

Column: mmc5.xlsx-h_all_v2022_1_Hs_symbols-Unnamed_511
Genes (356): A4GALT, ABL1, ACTL6A, ADAM9, ADAP2, AICDA, AIDA, AKAP6, AKIRIN2, ALOXE3, ALPL, ANAPC10, ANAPC5, ANAPC7, ANGPT1, ANXA2, APC, APP, AQP4, ARID1A, ARNT, ATG9A, ATP6V1A, ATP6V1F, B2M, BAG5, BANK1, BBS2, BCAS3, BEGAIN, BIN1, BMPR1A, BMPR1B, BTBD1, BTG1, BUB1, C1QTNF12, C1RL, C2CD5, CAB39L, CABP2, CACNA1D, CACNG8, CAPN2, CASP6, CBX8, CCDC66, CCL24, CCL3, CCNB1, CD3G, CD40, CDH22, CECR2, CEP126, CEP135, CFAP69, CFB, CHRD, CHTF8, CIMAP1D, CLEC4G, CNOT3, COG8, COLEC11, COLEC12, COXFA4L2, CST4, CUL7, CUX2, DCAF12, DCLK3, DCPS, DDI2, DDIT4, DDX3Y, DMAP1, DNAJA3, DNAJC27, DRAM1, DYNC1LI1, EDEM3, EIF2AK1, EIF2AK4, EIF3C, EIF4E1B, EIF6, ELP6, ENTPD3, ERAL1, EZR, FAM3B, FBXO5, FGF1, FIGN, FXYD1, FYN, FZD8, GARS1, GATC, GBA1, GBX1, GCNT2, GJC2, GK2, GLB1, GLI3, GNA12, GNB3, GNG11, GORASP2, GPR37, GREM1, GRIN2B, GRM5, H1-10, H2BC4, H3C10, H3C15, HABP2, HAP1, HDAC7, HEYL, HIP1, HMGB2, HMOX1, HNF1B, HNF4G, HNRNPU, HOMER1, HOXD8, HSD17B8, HSPB1, IBSP, IDE, IFI27, IFI35, IFT57, IL15RA, IL17B, IL20, IL20RB, IL2RG, IL33, IL5, INHBA, INO80B, INPP4A, INSR, IST1, ITGA10, ITIH2, KCNA3, KCNJ9, KCNK1, KCTD21, KDM5D, KHDC1, KIFC1, KLHL20, KREMEN1, KRT14, KRT19, LARP7, LHX8, LIMK2, LNPK, LRP6, LRTM2, LY75, MAGED1, MAP3K4, MAPK6, MCAT, MCU, MECP2, MED1, MEF2C, MFGE8, MIER2, MKKS, MLH3, MMP1, MMP14, MNDA, MRC1, MT3, MTAP, MTHFD1, NCAPG, NCK2, NDP, NDUFV2, NEXN, NFATC4, NKX2-8, NKX6-1, NME2, NMT1, NOA1, NOS1, NOS3, NOTCH2, NPTX1, NR1H2, NTF4, NUP214, OPRM1, OR10H1, OR10J1, OR2L13, OR3A3, OR4A15, OR52E6, OR5M1, OR8B2, OR8H2, OXT, PACSIN1, PAIP2B, PAX2, PAX6, PAX8, PCSK5, PDE4B, PDGFA, PIK3CA, PIN1, PLIN5, PLK1, PLPP1, PLXNB2, PMVK, PNP, PNPLA3, POLR2J3, POU4F3, PPEF1, PPFIA3, PPP1R12A, PPP1R42, PPP2CA, PPP2R2A, PPP3CB, PTPA, PTPN6, PTPRM, RAB6C, RAB8B, RABIF, RAD18, RAP2C, RARA, RBPJ, RELA, RET, REXO4, RICTOR, RIMS2, RNF115, RNF144A, RPH3AL, RPL11, RPS6KA6, RPSA, RRAGD, RXFP1, S100A13, SARS1, SCN1A, SESN1, SETMAR, SFN, SH3KBP1, SHB, SIAH3, SLC13A1, SLC22A15, SLC23A1, SLC24A5, SLC25A16, SLC28A2, SLC30A1, SLC46A3, SLC4A10, SMAD5, SNX5, SOD2, SPI1, SPO11, SRC, SRGAP2C, SRP14, SSH3, STAU2, STRN3, SVEP1, SYCE2, SYN1, SYNGAP1, SYVN1, TACR3, TAF10, TAS1R2, TBC1D7, TBX21, TBXAS1, TEFM, TEX264, TFAP4, TGFB1, THOC5, TICAM2, TIGAR, TLR2, TLR8, TMEFF1, TMEM59, TMLHE, TNN, TNNI1, TOLLIP, TRPC3, TRPC5, TRPC6, TRPM4, TTC17, TTLL3, TUBA1A, TUBB4B, TUBB6, TWF1, U2AF1, UBB, UBR5, UCP2, UNC119, USP17L2, USP29, VCP, VDR, VIL1, VPS4A, VPS4B, VTA1, WARS1, WFDC1, WNT10A, WNT11, WNT8A, WNT9B, WRNIP1, WSB2, ZBTB4, ZNF219, ZNF808

Column: mmc5.xlsx-h_all_v2022_1_Hs_symbols-Unnamed_512
Genes (356): ABCD3, ABL2, ABO, ACP5, ACSS3, ACTA1, ACTB, ACTL6A, ACTN2, AGO1, AHI1, AKAP6, AKR1B15, AKT1, ANAPC7, ANXA1, APOO, ARF4, ARFIP2, ARHGAP17, ARID1A, ATG5, ATIC, ATP1A1, ATP5PB, ATRX, AUNIP, AVP, AXIN1, BAG2, BAG3, BAK1, BAP1, BBS4, BCL10, BCL9, BIN1, BMAL1, BMPR2, C5AR2, CACNA1S, CACNG7, CALM3, CALR, CANX, CAPG, CAPN3, CASQ2, CCDC141, CCL5, CCR2, CD1C, CD200, CD38, CDHR2, CDK1, CDKL3, CENPX, CHMP6, CNNM2, CNOT2, CNOT4, COASY, COQ5, CRB2, CST5, CUL7, CXCL10, CXCL6, CYRIB, DDX54, DHX35, DKKL1, DNAH11, DOCK7, DTNBP1, DUSP22, DYRK2, EDEM1, EIF3D, ELOVL2, EPCAM, EPM2AIP1, ERAP1, ERVFRD-1, FGD6, FGF10, FGF19, FGF20, FGF21, FGF23, FOXN2, FXYD3, FYN, FZD9, GART, GATA4, GBA1, GBX2, GGNBP2, GJB3, GJD2, GLB1L, GLCE, GLP1R, GNAI2, GNAT3, GNGT1, GORASP1, GREM1, GRINA, GRM6, GTPBP1, H2BC17, H3C2, HAS1, HAS2, HAUS2, HDAC3, HES5, HIPK2, HMGA2, HMOX1, HNRNPA2B1, HOXD9, HPCA, HPGD, HPS3, HSP90AB1, HTR3B, HTRA2, HVCN1, HYAL2, ICAM1, IFIT1, IFIT1B, IFT25, IFT54, IL25, IL4, IL6, INHBA, INPP5B, INSIG1, ITGB4, ITGB8, ITIH3, KCNA4, KCNJ10, KCNK2, KCNRG, KIF20B, KIF25, KLF7, KLHL9, KRAS, KRT15, KRT31, LACRT, LAMTOR4, LCK, LILRA5, LINGO4, LNPEP, LPAR3, LRP8, LY6G6D, LYRM4, MACROH2A1, MAGEA2B, MAGEC2, MAGEL2, MAPK7, MARCHF5, MDFIC, MEF2C, MEIS1, MEN1, METRNL, METTL8, MGST1, MMP13, MMP2, MOB1A, MORC1, MRC1, MT-ATP6, MTHFR, MTRES1, MVB12A, MYADM, MYH9, NAIP, NDRG2, NDUFV3, NFE2L2, NLRC4, NODAL, NOTCH4, NPC1, NPHS1, NPL, NR2F2, NR4A1, NR5A2, NRCAM, OGFOD1, ONECUT1, OR10W1, OR14A16, OR52J3, OR6N2, OR7E24, OR8B2, OR8H3, OR9G1, OSM, OXTR, PAK2, PARL, PARP9, PBX1, PBX4, PCDH17, PCK2, PCLO, PCNT, PDCD1, PDCD4, PDE4D, PGM1, PHC3, PIGG, PIK3CB, PKD1, PLK1, PLPP2, PMCH, PNPLA2, POU4F2, PPP1R10, PPP2R5A, PRCP, PRKCI, PSKH2, PTF1A, PTGIS, PVRIG, RAB14, RAB30, RABEP1, RAG1, RARB, RARS1, RASIP1, RBBP4, RBP1, REEP2, RHBDD2, RHOH, RNF114, RNF213, RNF40, RNF8, ROR2, RPL12, RPL14, RPUSD3, RWDD1, S100B, SAT1, SAXO6, SCN1B, SEMA3F, SEMA4A, SEPTIN5, SERP1, SERPINB4, SESN1, SETMAR, SF1, SGCA, SH3KBP1, SIAH3, SIRPG, SKIL, SLC11A1, SLC13A5, SLC15A1, SLC17A5, SLC25A47, SLC7A11, SLC8A3, SLCO3A1, SLITRK5, SMAD6, SNAP25, SNPH, SOX4, SPDYE3, SPIRE1, SPN, SPTBN5, SRF, SRP19, STK36, STX1A, STXBP4, SYP, TBX1, TESMIN, TH, THBS1, TIMM29, TLR7, TLR9, TM2D1, TM7SF3, TMED10, TMEM106B, TMEM255A, TNFSF11, TNNI2, TREM2, TRIB2, TRIB3, TRPC6, TRPM2, TSHZ3, TSSK4, UBA52, UBE2I, UCHL5, USP22, USP29, USP37, USP49, USP6, UTP20, UXT, VDR, VEGFA, VEGFC, VPS54, VTN, WFS1, WNT11, WNT2B, WNT5B, WT1, XBP1, YTHDF3, ZBTB32, ZBTB38, ZNF429, ZNF830

Column: mmc5.xlsx-h_all_v2022_1_Hs_symbols-Unnamed_513
Genes (349): A1CF, ABCC3, ABCC6, ABHD6, ACADVL, ACTN3, AFF4, AGGF1, ALX3, AMD1, AMPH, ANGPT1, ANKS1B, ANO1, ANTKMT, ANXA1, ANXA2, AP3B1, APC, APLP1, AQP7, ARFIP1, ARHGAP12, ASAH1, ASB1, ASIC1, ATG5, ATOH1, ATP1A2, ATP2A1, ATP2B1, ATP6V1E2, ATP6V1G1, ATRAID, AXIN2, BAG2, BAG6, BMP15, BMP2, BMPR1A, BRAF, CACNA2D1, CACNG6, CAMK2N1, CAPNS1, CAPZB, CASP8, CASR, CAVIN2, CAVIN4, CCDC22, CCDC66, CCL19, CCR2, CD1D, CD44, CDC23, CDC40, CDHR1, CDK11B, CDK5R2, CDKAL1, CDON, CEACAM1, CEP192, CEP78, CHIA, CNTN2, CNTNAP2, CST6, DACT1, DAZAP1, DENND5B, DLL4, DSCAML1, E2F5, EIF3H, ENTPD5, EOMES, ERAP2, EXTL2, EZR, FABP1, FAM8A1, FBXL22, FBXW7, FGF11, FKRP, FOXP1, FSD1, FUCA1, GATA6, GBA1, GBE1, GCH1, GCLC, GEMIN7, GFI1, GFOD2, GGH, GJB5, GLP1R, GLS, GMFB, GNAI3, GNGT2, GPD1, GPIHBP1, GRIN2A, GRM7, H2BC21, H4C1, H6PD, HAMP, HAS2, HCK, HCLS1, HEMK1, HEPACAM2, HERPUD1, HGS, HNRNPAB, HNRNPU, HRH1, HTRA2, ID1, IFNL1, IFT172, IFT20, IFT52, IKBIP, IL23A, IL4R, IL6R, INHBB, INO80, INS, INTU, IPMK, IQANK1, IQGAP1, ITIH4, ITK, KBTBD8, KCNA5, KCNJ11, KCNK3, KDR, KEAP1, KIAA0319, KIF20B, KIF22, KIF4B, KLHL7, KMT2D, KRT16, KRT32, LBH, LEPROT, LHX6, LHX9, LIME1, LMAN1, LPAR4, LRFN4, LTA4H, LYRM7, MACROH2A1, MAFA, MAGOHB, MAPK8, MAPKAPK5, MARK4, MAVS, MEIS2, MELTF, METRNL, MFAP4, MMGT1, MMP14, MMP3, MMS22L, MPP1, MRPL37, MSTN, MT-ATP8, MT3, MTR, MXD1, MYH10, NDEL1, NDUFA13, NDUFAF4, NEDD9, NFKB1, NLGN3, NOP2, NOS3, NPC1, NPHP1, NR4A1, NRAP, OPN1MW, OPRPN, OR51A2, OR5AK2, OR5T3, OR6K2, OR7C2, OR7E24, OSMR, P2RX1, P2RX3, P2RX4, P3H1, PAGR1, PCYOX1, PDCD4, PDE4B, PDGFRA, PDHX, PEX5L, PFKFB2, PGAP2, PIK3CG, PKD2, PLA2G6, PLN, PLPP3, PML, PNP, PPARA, PPID, PRF1, PRKCD, PRMT2, PSMB11, PTGER4, PTH, PTPN1, PTPRO, PXK, RAB11FIP3, RAB27A, RAB39A, RAG2, RARG, RASAL1, RBM3, RBM38, RELN, REST, REXO4, RHNO1, RHOU, RIMS3, RMDN3, RNF31, RNF6, ROBO1, RPL13, RPP21, RRP7A, RUNX1, SCN2A, SCNN1B, SEPTIN4, SERPINA1, SERPINH1, SETD4, SFPQ, SGK3, SH3RF3, SHH, SHISA7, SIGLEC15, SIT1, SLC12A6, SLC15A2, SLC15A3, SLC24A5, SLC25A33, SLC26A11, SLC29A2, SLC44A4, SLC8A1, SLC9A1, SMAD7, SMARCAD1, SMIM22, SNX6, SOX9, SPDYE2, SPDYE3, SPEF2, SPN, SRD5A3, SRP54, ST8SIA2, STARD7, STEAP3, SURF4, SUSD1, SYT1, TARM1, TBC1D4, TBX6, TCF7L1, TEX2, TGFA, THOC2, TIAM1, TICRR, TMEFF2, TMSB10, TNFRSF1A, TNNI3, TPPP3, TPRN, TRAF2, TRIM58, TRPM7, TRPV1, TTLL6, TUBD1, TWIST1, TWSG1, UBR5, UNC5C, USP37, UVRAG, VEGFC, VPS18, VPS37D, VPS52, WNT2, WNT5A, WNT9B, WT1, XCL1, XRCC5, XRCC6, YWHAG, YY1, ZC3H12A, ZC4H2, ZDHHC4, ZNF445, ZNF629

Column: mmc5.xlsx-h_all_v2022_1_Hs_symbols-Unnamed_514
Genes (358): AATF, ABCC1, ACTL6B, ADI1, ADIPOR1, ADIPOR2, AKAIN1, ALDH18A1, AMIGO1, ANG, ANGPTL4, ANK3, ANXA2, APEX1, APOA1, APOBEC3B, ARHGAP24, ARHGEF40, ARSB, ATAD5, ATAT1, ATP1B1, ATP5MC1, ATP6V1E2, BBS9, BCAS3, BEST2, BLOC1S1, BRAF, BSX, BTRC, CABP1, CACNB1, CACNG5, CALB1, CAPN6, CAPRIN1, CASQ2, CASS4, CAV2, CBS, CCDC186, CCL2, CCL21, CCN6, CCR2, CCT6A, CD2, CD200R1L, CD247, CD40, CDC6, CDK10, CEACAM1, CELSR1, CEP57L1, CFAP65, CHMP5, CHMP7, CHRNA9, CITED1, CNOT11, COA3, COL21A1, COLEC12, COQ8B, COX19, CPLANE2, CPNE1, CRADD, CST7, CX3CL1, CXCL10, CYRIB, DHFR, DISC1, DNAJC30, DNM3, DOCK10, DOCK8, DONSON, DPP10, DRC4, DYSF, EFNA3, EIF4G3, ENPP5, EPDR1, EXOC6, EZR, FAM161A, FAM162A, FAM3A, FBXL12, FBXO4, FGF12, FGF21, FUCA2, FZD4, FZD7, G6PD, GAS6, GCHFR, GCLC, GCLM, GFI1B, GH1, GLRX, GNAI1, GNG5, GNPTAB, GOLIM4, GPD1, GPLD1, GPR21, GPR55, GPRC5B, GRIN2C, GRP, GSDMB, GSPT2, H2AB2, H3C1, H4C4, HADH, HAUS2, HBB, HCLS1, HDAC1, HDHD5, HMCES, HNRNPC, HNRNPD, HOOK3, HPX, HRH2, HSD17B6, HTRA2, ID2, IFI27L2, IFNE, IFT46, IFT74, IL36B, IL5, IL6ST, INPP5D, INSR, ISG15, ITPR1, ITSN1, JAK2, JUN, KCNA6, KCNJ12, KCNMA1, KIF4B, KIT, KLHL42, KLHL9, KPNB1, KRT33A, LAMA1, LARP7, LMNA, LOC102723407, LRRTM1, LYN, MAD2L1, MAD2L1BP, MAFF, MAP1S, MAPK11, MCHR1, MED13L, MEIOB, MEN1, MFAP5, MGMT, MIF, MKLN1, MLXIPL, MMP16, MMP7, MOK, MPV17L2, MRPL51, MRPS22, MT-CO2, MTM1, MTRR, MYH13, MYO7A, NEK8, NF1, NGF, NLRP12, NLRP3, NMUR1, NOTCH1, NPHS1, NPM1, NPPB, NR1D1, NR3C1, NRCAM, NRGN, NUDT7, OAZ3, ONECUT1, OR11H7, OR2AE1, OR2T7, OR51A4, OR5B2, OR5T1, OR6A2, OR7A5, OR7C2, P2RX3, P2RX4, P2RX7, PABPC1, PARP16, PCYOX1, PDE3A, PDGFRB, PFKL, PHGDH, PINK1, PKD1, PKDCC, PKHD1, PKIA, PLAAT1, PLAAT4, PLP1, POU4F1, PPARA, PPM1L, PPP1R1B, PPP2R1A, PPP4R3B, PRKX, PRUNE1, PSMD6, PTHLH, PTN, PTPN2, PTPN6, PTPRS, PZP, RAB13, RAB30, RAB38, RABGEF1, RALGAPB, RBM15, RBM4, RHCG, RHOA, RICTOR, RNASEK, RNF10, RNF19A, RNF40, ROBO1, ROCK1, ROPN1, RPL15, RUNX3, SACK1D, SBF1, SCGB3A1, SCN2B, SCN3B, SDCBP, SEC22B, SEC24C, SEC61A2, SEMA4A, SERPINA4, SFRP1, SHISA9, SHPRH, SLC11A2, SLC13A5, SLC17A1, SLC25A41, SLC2A2, SLC44A4, SLC4A5, SLIT1, SMAD9, SMC1B, SMPDL3B, SNCA, SNRNP48, SNRPC, SOX11, SOX7, SPDYE2, SPDYE21, SPRTN, SPTA1, SSBP1, SSNA1, ST6GALNAC5, STRADB, STT3A, STX3, SYT4, TBCE, TBX15, TCAF1, TEC, TGFB1, TIE1, TLR8, TLR9, TLX1, TM9SF4, TMEM100, TMEM102, TNFRSF21, TNNT2, TNXB, TREM2, TRIB3, TRIM34, TRPV4, TSPAN16, TUBE1, UBE2E1, UBE2J1, UBE3A, UCKL1, UGT1A1, VAMP2, VAMP3, VASP, VIP, VSX2, VTCN1, WNT3, WNT4, WNT5A, WNT7A, XRCC6, YES1, YTHDF1, YTHDF2, YY1, ZBTB11, ZIC1, ZMYND10, ZNF143, ZNF233

Column: mmc5.xlsx-h_all_v2022_1_Hs_symbols-Unnamed_515
Genes (350): ACOXL, ACVR2A, ACVR2B, ADNP, AKAP5, AKIRIN2, AKR1C3, ALB, ALS2, AMBRA1, ANG, ANGPT1, ANK1, ANKK1, APMAP, AREL1, ARHGAP11B, ARHGAP42, ARHGEF10L, ARID4A, ARIH1, ARR3, ASS1, ATF3, ATP2A2, ATP2B2, ATP6V1H, ATXN2, AURKA, B3GAT3, B3GNT4, BARD1, BID, BIN3, BMF, BMP10, BNIP3, BRD3, BTNL8, CABP2, CACNB2, CACNG4, CALR, CASQ1, CAV3, CBFB, CCAR2, CCL11, CCL3, CCN5, CD244, CD3D, CD81, CDC20, CDK1, CDS1, CDT1, CELF6, CEP57L1, CHCHD10, CHMP1A, CHMP2A, CHMP4A, CITED1, CLOCK, COX16, CRTAM, CST8, CTDSPL2, CTSA, CXCR5, DDX18, DHDDS, DMAC1, DNAJC2, DYNC2LI1, ECHDC3, EGFL7, EIF2S3B, ELOVL5, ENTPD4, ENY2, FBXL16, FBXW7, FGF13, FGF18, FLRT3, FRMD8, FUT1, FZD6, FZD8, GAPDHS, GCG, GCLM, GDF2, GHR, GHRL, GIT2, GLI2, GLRX, GNA12, GOLGA2, GPATCH3, GPC3, GPD2, GPR25, GPRC5D, GRN, GSK3A, GTPBP1, H2AB1, H2AP, H2BC15, H2BC9, H3C13, H3C4, H4C6, HAUS3, HCK, HCLS1, HCN3, HDAC10, HDAC2, HEPH, HES1, HEYL, HNRNPD, HNRNPH2, HOXA2, HRAS, HTR1B, ICAM2, ID4, IFIT1B, IFNB1, IFT56, IFT88, IL32, IL37, IL6, IL7, INS, IRAK1, IRAK4, IRF1, IRF8, ISL2, ITPR1, ITPR3, KAZALD1, KCNJ13, KCNMB1, KIAA1614, KIF14, KLHL7, KLHL8, KRT17, KRT33B, LCMT2, LIMD1, LMCD1, LRFN3, LRRTM3, MAP1LC3A, MAP1S, MAP4K2, MAS1, MEN1, MEOX1, MFF, MICAL2, MICB, MKNK1, MLLT3, MME, MMP8, MMUT, MNS1, MORC1, MOV10L1, MRM1, MRNIP, MTTP, MYCBP, MYDGF, MYLK3, MYO1B, MYO9A, NCKAP1L, NDRG2, NDUFS7, NGF, NLRC5, NME1, NME2, NOTCH3, NPY, NR1H4, NRDC, NTF3, NTRK1, NUDT1, NUMA1, NUMB, NUP62CL, NUPR1, NWD1, ODAD4, ONECUT3, OR10H3, OR11H4, OR2L5, OR4F16, OR5B12, OR5K3, OR7A5, OR7C1, OR8K1, P2RX4, P2RX5, P2RY6, PCSK1N, PCSK2, PCYOX1, PDGFA, PDGFRB, PELI1, PFKM, PHGDH, PICALM, PINX1, PKHD1, PKIB, PKLR, PLA2G3, PLK1, PML, PNPT1, POLK, POU4F2, PPARD, PPM1A, PPM1F, PPP2R1B, PRKCE, PRKD3, PRMT2, PSD2, PSMB4, PSMB6, PTDSS2, PTEN, PTPRC, PTPRZ1, RAB11A, RAB11FIP5, RABGEF1, RAD23A, RAD51, RAET1E, RAP1A, RAPGEF1, RARA, RCHY1, RGN, RHAG, RHOA, RNF113A, RNF149, RNF169, ROBO2, RPL17, RPS6KB1, RPTOR, RPUSD4, RRAGD, RSPO1, SCN3A, SEMA4A, SEPTIN4, SERPINB6, SFN, SFRP1, SHISA7, SHROOM4, SLAMF1, SLC25A42, SLC26A11, SLC34A1, SLC38A2, SLC66A1, SLC9C2, SMAD1, SMAD4, SMPDL3B, SNAI2, SNX7, SOAT1, SOX15, SPDYE21, SPDYE5, SPG21, SPTB, SRP68, SRPX, STX4, SYT12, SYT5, SYT9, TBX3, TENT4B, TENT5A, TESMIN, TGFB2, TH, THG1L, TKTL1, TLX2, TOMM7, TP53, TPM1, TREM2, TRIM23, TRMT10C, TRPA1, TRPV1, TRPV2, TSC2, UBE2J1, UCN, ULK1, UMOD, UPF1, UQCC2, USP50, USP9Y, VAMP7, VCP, VPS13D, WDR91, WNT1, WNT10B, WNT11, WNT5A, YWHAH, ZBTB14, ZBTB41, ZFYVE9, ZIC3, ZNF777
